Paper: PMC9952230
Gene lists read by software from the paper's tables and supplementary files (Rummagene). Names were converted to human gene symbols, whatever the organism studied; row order is not kept.

Column: animals-13-00731.nxml--Sample
Caption: samples was 67.82 ± 4.75%, which met the criteria for the follow-up statistical analysis (**Table 1**)  Statistics of the sequencing data preprocessing and quality controlST1ST2ST3ST4SI1SI2SI3LI1LI2LI3LI4LI5LI6LI7
Genes (8): ABCA12, ALOXE3, CRYBG1, CYP4F22, LIPN, MMP11, SDCBP, TGM1
